Paper: PMC12670244
Source: Rummagene, which extracts columns of genes from supplementary tables. Genes are given as human symbols even where the study used another organism, and not in the table's order.

Column: mmc1.pdf-3-gene
Genes (58): ACSL1, ACSL4, ADK, AGT, ALDH2, ANXA2, AP2B1, ATP6AP1, BSG, CACNG7, CAMK4, CAT, CAV1, CCNA1, CCNB2, CES1, CFH, CHMP4B, COL13A1, CP, CTNNA2, DKK1, ETS2, FBP1, FGF1, FGF5, FOSB, FUT9, GABARAPL1, GABRD, HBEGF, HES4, HSPA1A, ITGB4, JAG2, MAD2L1, MGST1, MMP1, MPC1, MT1E, MYH11, NME4, NRXN3, PKM, RFC4, RNASEH2A, RPL11, RPL26, RPL8, RPS21, S100A10, SDC1, SIPA1L3, SLC7A5, TFPI, TNFRSF13C, TTK, TYMS

Column: mmc1.pdf-4-GRIK2
Genes (53): AGER, AMBRA1, AURKB, BIRC5, BUB1, BUB1B, CACNA2D2, CCNA2, CCNB1, CCNB2, CDC20, CDC25A, CDC25C, CDT1, DMXL2, DNAH5, DUSP3, EMP2, EPHA2, ERBB3, ESCO2, EXO1, FANCI, FOXM1, GNA12, GPX3, GTSE1, MAPK11, MAPK12, MYBL2, MYH14, NRXN2, NRXN3, ORC1, POLE2, PPP2R2C, RAD51, RASGRF1, RFC4, RILP, RNASEH2A, RRM2, SFTPD, SLC1A6, SLC1A7, TFF1, TK1, TNC, TOP2A, TTK, TYMS, UBE2C, UCHL1

Column: mmc1.pdf-5-ITGA3
Genes (49): APOC1, ATP1A1, AURKB, CCL5, CCNA2, CCND1, CD7, CDK1, CORO1A, CYFIP2, DUSP9, ENO2, ENPP3, FCER1G, ITGA6, LAMA3, LAMB3, LIG1, LMNB1, LMNB2, LTB, MCM4, MET, MGST2, MYC, NSD2, PGF, PLAU, PLXNA1, POLD1, POLE, PRF1, PTPRS, RAD54L, RBBP8, RELB, ROBO1, SELPLG, SERPINB5, SFN, SLC2A1, SPI1, STMN1, TCF3, TOB1, TREM2, TYMP, UBE2C, VWF

Column: mmc2.csv--gene
Genes (1910): AAMP, ABCA2, ABCB1, ABCC5, ABCG2, ABI1, ABI2, ABL1, ABL2, ACE, ACE2, ACKR1, ACKR2, ACKR3, ACOT8, ACP5, ACTA2, ACTB, ACTL6A, ACTN4, ACTR2, ACTR3, ACVR1C, ADAM10, ADAM12, ADAM15, ADAM17, ADAM23, ADAM28, ADAM8, ADAM9, ADAMTS1, ADAMTS13, ADAMTS18, ADGRE5, ADGRF5, ADGRG1, ADGRL3, ADIPOQ, ADM, ADORA2B, ADRB2, AFAP1L1, AFAP1L2, AFDN, AFP, AGER, AGO1, AGO2, AGO4, AGR2, AGR3, AGT, AGTR1, AGTR2, AHR, AIFM1, AJUBA, AKAP12, AKR1C2, AKR1C3, AKT1, AKT2, AKT3, ALCAM, ALDH1A1, ALDH1A3, ALDH3A1, ALDH7A1, ALDOA, ALK, ALOX15, ALOX5, ALPL, ALPP, ALYREF, AMACR, AMBP, AMFR, AMOT, ANGPT1, ANGPT2, ANGPTL2, ANGPTL4, ANGPTL6, ANKRD12, ANO1, ANO9, ANOS1, ANTXR1, ANXA1, ANXA2, ANXA2R, ANXA3, ANXA4, ANXA7, APAF1, APBA2, APC, APEX1, API5, APMAP, APOBEC3G, APOM, AQP1, AQP3, AQP5, AQP8, AR, ARF6, ARG1, ARHGAP35, ARHGAP5, ARHGDIA, ARHGDIB, ARHGEF1, ARHGEF2, ARHGEF39, ARID1A, ARID4A, ARID4B, ARL2BP, ARL6IP5, ARMC8, ARNT, ARRB1, ARTN, ASAP1, ASCL2, ASPN, ASS1, ATAD2, ATF3, ATF4, ATG10, ATM, ATP11A, ATP2A3, ATP5F1B, ATP5IF1, ATP6V1C1, AURKA, AURKB, AUTS2, AXIN2, AXL, B2M, B3GAT1, B3GNT3, B3GNT7, B3GNT8, B4GALT1, B4GALT3, BAD, BAG1, BAG2, BAG3, BAIAP2, BAK1, BAP1, BAX, BAZ2A, BBC3, BCAM, BCAR1, BCAT1, BCL2, BCL2L1, BCL2L11, BCL2L12, BCL2L2, BCL9, BDKRB2, BDNF, BECN1, BGN, BIN1, BIRC2, BIRC3, BIRC5, BIRC7, BLACAT1, BLTP2, BMAL1, BMI1, BMP1, BMP2, BMP4, BMP5, BMP6, BMP7, BNIP3, BRAF, BRCA1, BRCA2, BRD7, BRMS1, BRS3, BSG, BST2, BTG1, C1QA, C1QBP, CA1, CA2, CA9, CACUL1, CACYBP, CADM1, CALCA, CALR, CALU, CAMP, CANX, CAP1, CAPG, CAPNS1, CARD10, CARD9, CASP10, CASP3, CASP8, CASP9, CASS4, CAT, CAV1, CAVIN2, CBL, CBLB, CBR1, CBR3, CBX4, CBX5, CBX7, CBX8, CCAR2, CCDC88A, CCDC88C, CCL1, CCL14, CCL18, CCL19, CCL2, CCL21, CCL22, CCL3, CCL5, CCL7, CCL8, CCN1, CCN2, CCN4, CCN5, CCN6, CCNA2, CCNB1, CCNB2, CCND1, CCND2, CCNG1, CCNG2, CCR1, CCR4, CCR5, CCR6, CCR7, CCR9, CD109, CD14, CD151, CD164, CD200, CD22, CD24, CD274, CD276, CD34, CD4, CD40, CD44, CD47, CD55, CD63, CD74, CD80, CD81, CD82, CD9, CDC42, CDC73, CDCA8, CDCP1, CDH1, CDH11, CDH12, CDH13, CDH17, CDH2, CDH3, CDK1, CDK4, CDK5RAP3, CDK8, CDKN1A, CDKN1B, CDKN2A, CDX2, CEACAM1, CEACAM3, CEACAM5, CEACAM6, CEBPA, CEBPB, CEMIP, CENPW, CERS2, CERS6, CETN1, CFL1, CFTR, CHAF1B, CHD1L, CHEK1, CHEK2, CHFR, CHGA, CHI3L1, CHRM3, CHRNA4, CHRNA7, CHUK, CIP2A, CITED1, CITED2, CKS1B, CLCA1, CLCA2, CLCN3, CLDN1, CLDN11, CLDN16, CLDN18, CLDN3, CLDN4, CLDN5, CLDN7, CLEC1B, CLEC2A, CLEC4G, CLEC4M, CLIC1, CLIC3, CLIC4, CLIP1, CLOCK, CLU, CMTM3, CNBP, CNDP1, CNMD, CNR1, CNTN1, COL18A1, COL1A1, COL3A1, COL4A6, COP1, COPS3, CORO1C, CPE, CPEB2, CPEB4, CPNE3, CR1, CRABP2, CREB1, CREB3, CREB5, CREM, CRIM1, CRIPTO, CRK, CRKL, CRMP1, CRNN, CRP, CRTC2, CRYAB, CSE1L, CSF1, CSNK1A1, CSNK2A1, CSNK2B, CSPG4, CST3, CST6, CSTA, CT45A1, CTAG1B, CTHRC1, CTLA4, CTNNA1, CTNNA3, CTNNAL1, CTNNB1, CTNND1, CTNND2, CTSB, CTSD, CTSH, CTSK, CTSL, CTSS, CTSZ, CTTN, CUL1, CUX1, CX3CR1, CXADR, CXCL1, CXCL10, CXCL12, CXCL14, CXCL2, CXCL3, CXCL6, CXCL8, CXCR1, CXCR2, CXCR3, CXCR4, CXCR5, CXCR6, CXXC4, CYB5R3, CYCS, CYLD, CYP19A1, CYP1A1, CYP1B1, CYP2J2, CYP3A4, CYP3A5, DAB2, DAB2IP, DACH1, DACH2, DACT2, DAG1, DAPK1, DDA1, DDB2, DDIT3, DDR1, DDR2, DEFB103B, DEK, DEPDC1B, DEPTOR, DHFR, DIABLO, DIAPH1, DICER1, DIRAS1, DIRAS3, DIXDC1, DKK1, DKK3, DKK4, DLC1, DLEC1, DLL1, DLL4, DLX4, DNAJA3, DNAJB4, DNAJB6, DNM2, DNMT3A, DNMT3B, DOCK1, DOCK4, DPEP1, DPP4, DPPA2, DPYD, DPYSL3, DRG1, DROSHA, DSC3, DSG3, DUSP1, DUSP6, DVL2, E2F1, E2F3, EBAG9, ECE1, ECE2, ECM1, ECT2, EDN1, EDNRA, EDNRB, EFEMP1, EFNB1, EFNB2, EGF, EGFL7, EGFR, EGLN3, EGR1, EGR3, EHD2, EHMT2, EIF1AX, EIF3I, EIF4B, EIF4E, EIF4EBP1, EIF5A2, EIF6, ELAVL1, ELAVL4, ELF1, ELF5, ELK3, ELMO1, EMP1, EMP3, EMSY, ENAH, ENG, ENO1, ENO2, ENPP1, ENPP2, ENTPD1, EP300, EPAS1, EPB41L3, EPC1, EPCAM, EPHA1, EPHA10, EPHA2, EPHA4, EPHA7, EPHB1, EPHB2, EPHB3, EPHB4, EPO, EPOR, EPS8, EPSTI1, ERAP1, ERAS, ERBB2, ERBB3, ERBB4, ERCC1, EREG, ERG, ERP29, ESAM, ESM1, ESR1, ESR2, ESRP1, ETS1, ETS2, ETV1, ETV4, ETV7, EVI5, EVL, EYA2, EZH2, EZR, F11R, F2, F2R, F2RL1, F3, F7, FABP1, FABP3, FABP5, FADD, FAIM2, FAM120A, FAM3B, FANCD2, FAP, FAS, FASLG, FASN, FBLN5, FBN1, FBN2, FBXO11, FBXW7, FCGRT, FDFT1, FER, FERMT1, FERMT2, FERMT3, FGF1, FGF11, FGF19, FGF2, FGF8, FGFBP1, FGFR1, FGFR2, FGFR3, FGFR4, FGL2, FHIT, FHL2, FILIP1, FKBP5, FLI1, FLNA, FLOT1, FLOT2, FLT1, FLT4, FMNL2, FMNL3, FN1, FNDC3B, FOLH1, FOS, FOSB, FOSL1, FOXA2, FOXC1, FOXC2, FOXD3, FOXE1, FOXF2, FOXJ1, FOXJ2, FOXK1, FOXL1, FOXM1, FOXN3, FOXO1, FOXO3, FOXO4, FOXP3, FOXQ1, FPR2, FRAT1, FSCN1, FSCN2, FST, FSTL1, FUBP1, FURIN, FUS, FXR1, FXYD3, FXYD5, FYN, FZD2, FZD7, G3BP1, G3BP2, G6PD, GAB1, GAB2, GABRA3, GADD45A, GAL3ST2, GALNT3, GAS1, GAS6, GATA3, GATA4, GATA6, GBP2, GCNT1, GCNT2, GDF15, GDF2, GDNF, GEMIN2, GFRA1, GGCT, GHITM, GHR, GHRL, GIT1, GJA1, GJB1, GJB2, GKN1, GKN2, GLG1, GLI1, GLI2, GLI3, GLRX3, GMNN, GNA12, GNA13, GNAI1, GNB3, GNPTG, GNRH2, GOLPH3, GPAT3, GPC3, GPC5, GPER1, GPI, GPNMB, GPR4, GPR68, GPR87, GPX1, GPX3, GRB2, GRB7, GRINA, GRM4, GRN, GSC, GSDMB, GSK3B, GSN, GSTM1, GSTM3, GSTP1, GSTT1, GUSB, GZMB, H2AX, H3-4, HAMP, HAS1, HAX1, HBEGF, HDAC1, HDAC10, HDAC2, HDAC4, HDGF, HES1, HEY1, HGF, HIC1, HIF1A, HIP1, HK1, HK2, HLA-E, HLA-G, HMGA1, HMGA2, HMGB1, HMMR, HMOX1, HNF1A, HNF4A, HNRNPA1, HNRNPAB, HNRNPD, HNRNPK, HNRNPM, HOMER1, HOPX, HOXA1, HOXA5, HOXA9, HOXB13, HOXB5, HOXB7, HOXB9, HOXC8, HOXD9, HP, HPN, HPSE, HPSE2, HRAS, HRC, HRG, HSF1, HSP90AA1, HSP90AB1, HSP90B1, HSPA4, HSPA5, HSPA9, HSPB1, HSPB2, HSPD1, HTATIP2, HTRA1, HTRA2, HTRA3, HTT, HVCN1, HYAL1, HYAL3, IBSP, ICAM1, ID1, ID2, ID3, IDH1, IDO1, IFIT2, IFITM1, IFNAR2, IFNG, IGF1, IGF1R, IGF2BP1, IGF2BP3, IGFBP1, IGFBP2, IGFBP3, IGFBP4, IGFBP5, IGFBP7, IGSF8, IHH, IKBKB, IKBKE, IL10, IL11, IL12A, IL13, IL13RA1, IL13RA2, IL17A, IL17RA, IL17RB, IL18, IL19, IL1A, IL1B, IL2, IL22, IL23A, IL24, IL2RG, IL32, IL33R, IL34, IL4, IL4R, IL5, IL6, IL7, IL7R, ILK, ILRUN, IMP3, ING1, ING4, ING5, INHBA, INHBC, INPP4B, INPPL1, INS, IQGAP1, IQSEC1, IRAK1, IRF7, IRS1, IRS2, IRX1, IRX2, ISG15, ITGA2, ITGA3, ITGA4, ITGA5, ITGA6, ITGAM, ITGAV, ITGB1, ITGB2, ITGB3, ITGB3BP, ITGB4, ITGB5, ITGB6, ITGB8, ITIH1, ITIH3, IVNS1ABP, JAG1, JAG2, JAK1, JAK2, JAM3, JDP2, JUN, JUP, KARS1, KAT5, KATNA1, KCNH1, KCNJ1, KCNMA1, KCNN4, KDM1A, KDM3A, KDM4B, KDM4C, KDM5A, KDM6B, KDR, KEAP1, KHDRBS1, KIF14, KIF2C, KIF3C, KIR2DL4, KISS1, KISS1R, KIT, KITLG, KL, KLF17, KLF2, KLF4, KLF5, KLF6, KLF8, KLK13, KLK3, KLK4, KLK6, KLK7, KLK8, KMT5A, KNG1, KRAS, KRT14, KRT17, KRT18, KRT19, KRT20, KRT34, KRT5, KRT6A, KRT7, KRT75, KRT8, L1CAM, LAMA5, LAMB3, LAMC2, LAMP3, LAMTOR1, LAP3, LAPTM4B, LARGE1, LARGE2, LARP7, LASP1, LAT, LATS2, LCN2, LCP1, LDHA, LEF1, LEP, LEPR, LGALS1, LGALS2, LGALS3, LGALS3BP, LGALS8, LGALS9, LGI1, LGI4, LGR4, LGR5, LHCGR, LIF, LIFR, LIMA1, LIMK1, LIMK2, LIMS1, LIN28A, LIN28B, LIPH, LLGL1, LLGL2, LMCD1, LMNA, LOX, LOXL2, LOXL4, LPAR1, LPAR2, LRG1, LRP5, LRP6, LRRC26, LRRFIP1, LTB4R2, LTBP1, LYN, LYNX1, LYPD3, LYVE1, LZTS1, MACC1, MACROD1, MAEL, MAF, MAGEA3, MAGEA9, MAGEC1, MAGEC2, MAGED1, MAL, MAML1, MAOA, MAP1LC3A, MAP1LC3B, MAP2, MAP2K4, MAP2K7, MAP3K1, MAP3K11, MAP3K7, MAP7D3, MAPK1, MAPK12, MAPK13, MAPK14, MAPK3, MAPK7, MAPK8, MAPK9, MAPKAP1, MARCKS, MARK2, MASP2, MBD1, MBD2, MBNL1, MCAM, MCF2, MCL1, MCTS1, MDC1, MDK, MDM2, MECP2, MED19, MED23, MET, METAP2, MFAP3L, MGAT3, MGAT5, MGMT, MIA, MIA3, MICA, MIEN1, MIF, MITF, MKI67, MLANA, MLF2, MLH1, MME, MMP1, MMP10, MMP11, MMP12, MMP13, MMP14, MMP15, MMP16, MMP17, MMP2, MMP21, MMP26, MMP28, MMP3, MMP7, MMP8, MMP9, MMS19, MOB1A, MPL, MPP3, MPZL1, MRC2, MRPL44, MRTFA, MSH2, MSI1, MSLN, MSN, MSR1, MSRA, MST1, MST1R, MT-CO2, MTA1, MTA2, MTA3, MTAP, MTBP, MTDH, MTHFR, MTNR1A, MTOR, MTSS1, MUC1, MUC13, MUC16, MUC2, MUC20, MUC4, MUC5AC, MUC6, MUCL1, MX1, MXD1, MYB, MYC, MYCN, MYD88, MYH9, MYO10, MYO1B, MYO5A, MYO9B, MYOD1, MZF1, NAA10, NAB2, NAMPT, NANOG, NAT1, NBN, NCOA2, NCOA3, NCOA4, NCOR2, NCR3LG1, NDC80, NDRG1, NDRG2, NDUFA13, NDUFB9, NEDD4, NEDD4L, NEDD9, NES, NET1, NEU1, NF2, NFATC1, NFATC2, NFE2L2, NFIB, NFKB1, NFKB2, NGF, NGFR, NISCH, NKX2-1, NKX3-1, NLRP1, NLRP3, NME1, NME1-NME2, NME2, NME3, NME9, NMU, NOB1, NOD2, NOG, NOL3, NOS2, NOS3, NOTCH1, NOTCH3, NOX1, NPEPPS, NPPA, NR1H4, NR2C2, NR2E3, NR2F2, NR4A1, NR4A2, NRAS, NRF1, NRG1, NRP1, NRP2, NT5E, NTN1, NTRK1, NTRK2, NTRK3, NUAK1, NUCB2, NUCKS1, NUCLEOLIN, NUDCD1, NUPR1, OCIAD1, OCLN, ODAM, ODC1, OGA, OGG1, OGT, OLR1, ONECUT1, OPCML, OPRM1, ORAI1, ORM2, OSBPL5, OSM, OTUB1, P2RY2, P4HA2, PAG1, PAK1, PAK4, PAK5, PALLD, PAQR3, PARD3, PARD6A, PARK7, PARP1, PARVA, PARVB, PAX2, PAX3, PAX4, PAX5, PAX7, PAX8, PBX3, PBXIP1, PCBP1, PCDH10, PCDH9, PCMT1, PCNA, PCSK9, PDCD1, PDCD4, PDCD6IP, PDGFB, PDGFRA, PDGFRB, PDIA3, PDLIM1, PDLIM7, PDPN, PEAK1, PEBP1, PEBP4, PECAM1, PELP1, PER1, PFN1, PGF, PGK1, PGR, PHB1, PIAS1, PIEZO1, PIGR, PIK3CA, PIK3CG, PIK3R1, PIK3R2, PIM1, PIN1, PINX1, PIP, PIP4K2A, PITPNM1, PITPNM3, PITX1, PITX2, PIWIL1, PIWIL2, PIWIL4, PKD1, PKM, PKP3, PLA1A, PLA2G10, PLA2G2A, PLA2G3, PLAAT3, PLAAT4, PLAGL1, PLAU, PLAUR, PLCE1, PLD1, PLD2, PLEC, PLG, PLK1, PLK4, PLOD2, PLPP5, PLS3, PLXDC1, PLXNB1, PLXND1, PMEL, PML, PMP22, PODXL, POMC, POPDC1, POSTN, POU5F1, PPA1, PPARD, PPARG, PPARGC1A, PPIA, PPIAL4E, PPM1D, PPP1R13L, PPP1R9B, PPP2CA, PPP3CA, PPT1, PRAF2, PRAME, PRDM2, PRDX1, PRDX2, PRDX4, PRDX6, PREP, PREX1, PREX2, PRKAA1, PRKCA, PRKCE, PRKCG, PRKCI, PRKCZ, PRKD1, PRKD2, PRKD3, PRKDC, PRL, PRLR, PRMT1, PRMT7, PRNP, PROC, PROM1, PROX1, PRRX1, PRSS3, PRSS8, PSAP, PSCA, PSMA7, PSMD10, PSME2, PSME3, PTAFR, PTCH1, PTEN, PTGER1, PTGER3, PTGES, PTGIS, PTGS1, PTGS2, PTH1R, PTHLH, PTK2, PTK2B, PTK6, PTK7, PTP4A1, PTP4A2, PTP4A3, PTPN1, PTPN11, PTPN13, PTPN2, PTPN3, PTPN6, PTPRD, PTPRR, PTTG1, PTX3, PXN, RAB11FIP4, RAB1A, RAB1B, RAB22A, RAB23, RAB25, RAB27B, RAB37, RAB3D, RAB40B, RAB5A, RABEP1, RABGEF1, RAC1, RAC2, RAC3, RACGAP1, RACK1, RAD21, RAD51, RADIL, RAF1, RAG2, RALA, RALB, RALBP1, RALGAPA2, RALGDS, RAN, RAP1A, RAP1B, RAPGEF3, RARB, RARG, RASA1, RASAL2, RASSF1, RASSF10, RASSF2, RASSF5, RB1, RBBP8, RBM5, RCN1, RDX, RECK, RECQL, REG4, RELA, RELB, RERG, RET, RETN, RETNLB, RETREG2, RGS16, RGS2, RGS5, RHOA, RHOB, RHOC, RICTOR, RIOK3, RLN1, RLN2, RNASE1, RNF111, RNF180, RNF41, RNH1, ROBO1, ROCK1, ROCK2, ROR1, RPL39, RPS27, RPS6KA3, RPS6KB1, RPSA, RRAS2, RRM1, RRP1B, RSF1, RTKN, RTRAF, RUNX2, RUNX3, RXRA, S100A10, S100A11, S100A14, S100A2, S100A4, S100A6, S100A7, S100A8, S100A9, S100B, S100P, S1PR1, SAA1, SAE1, SALL4, SAMD9, SATB1, SATB2, SCARA3, SCARB2, SCGB2A1, SCGB2A2, SCGB3A1, SCGN, SCN1B, SCRN1, SCUBE2, SDC1, SDC2, SDC4, SDCBP, SDHB, SDR9C7, SELE, SELP, SELPLG, SEMA3E, SEMA3F, SEMA4B, SEMA4C, SEMA4D, SEMA5A, SEMA6B, SENP1, SENP3, SERBP1, SERPINA5, SERPINB3, SERPINB4, SERPINB5, SERPIND1, SERPINE1, SERPINE2, SERPINF1, SESN2, SET, SETD1A, SETD2, SETDB1, SFN, SFRP1, SFRP2, SFTPA1, SGK1, SH2B1, SHC1, SHH, SIAH1, SIK1, SIRT1, SIRT6, SIRT7, SIX1, SKIL, SKP2, SLC16A4, SLC1A5, SLC2A1, SLC2A3, SLC39A4, SLC39A6, SLC3A2, SLC9A1, SLIT2, SLITRK3, SLPI, SMAD1, SMAD2, SMAD3, SMAD4, SMAD6, SMAD7, SMARCA4, SMARCB1, SMARCC1, SMARCE1, SMO, SMPD3, SMURF1, SMURF2, SMYD3, SNAI1, SNAI2, SNCG, SND1, SOCS1, SOCS3, SOD2, SOD3, SOX12, SOX17, SOX2, SOX4, SOX8, SOX9, SP1, SP3, SPAG9, SPARC, SPDEF, SPHK1, SPINK1, SPINT1, SPINT2, SPN, SPOCK1, SPON2, SPP1, SPRR2B, SQLE, SRA1, SRC, SRF, SRGN, SRPK1, SRR, SRXN1, SS18, SSR4, SSTR2, SSTR4, SSX2IP, ST14, ST3GAL1, ST6GAL1, ST6GALNAC2, ST8SIA1, STARD13, STAT1, STAT3, STAT5A, STAT5B, STAT6, STC1, STC2, STIM1, STK11, STMN1, STOML2, STUB1, STX2, STX6, STYK1, SULF2, SUV39H1, SUZ12, SYK, SYNJ2, SYNPO2, SYTL1, SYTL2, TAC1, TACC3, TACR1, TACSTD2, TAGLN, TAP1, TBK1, TBL1XR1, TBX2, TBX21, TBX3, TBXAS1, TBXT, TCF12, TCF3, TCF7L2, TEK, TERT, TES, TET1, TET2, TFAP4, TFCP2, TFF1, TFF2, TFF3, TFPI2, TG, TGFA, TGFB1, TGFB2, TGFBI, TGFBR1, TGFBR2, TGFBR3, TGIF2, TGM2, THBS1, THBS2, THPO, THRB, THY1, TIAM1, TIMP1, TIMP2, TIMP3, TIPE2, TJP1, TLR2, TLR3, TLR4, TLR9, TM4SF1, TM4SF5, TMBIM1, TMBIM4, TMBIM6, TMEM100, TMEM207, TMEM88, TMEM8B, TMEM97, TMPRSS2, TMPRSS4, TMSB15A, TMSB4X, TNC, TNF, TNFAIP1, TNFAIP2, TNFAIP3, TNFAIP8, TNFRSF10A, TNFRSF10B, TNFRSF11A, TNFRSF11B, TNFRSF12A, TNFRSF1A, TNFRSF1B, TNFRSF25, TNFRSF4, TNFRSF6B, TNFSF11, TNFSF12, TNFSF13, TNK2, TNN, TNS1, TNS2, TNS3, TNS4, TOP2A, TP53, TP63, TP73, TPBG, TPD52, TPM1, TPM2, TPM3, TPP1, TPST1, TPX2, TRAF4, TRAF6, TRAP1, TRIM16, TRIM25, TRIM28, TRIM29, TRIM32, TRIM33, TRIP10, TRIT1, TRPC1, TRPM7, TRPS1, TRPV6, TSC2, TSG101, TSLP, TSPAN12, TSPAN2, TSPAN7, TSPAN8, TTC36, TTC9, TTF2, TUBB4B, TUSC3, TWIST1, TWIST2, TXN, TXNDC12, TXNIP, TYK2, TYMP, TYMS, TYR, TYRP1, UBA2, UBD, UBE2C, UBE2I, UBE2N, UBE2V1, UCHL1, UCP2, UGCG, UGT2B15, UGT2B17, UHRF1, UIMC1, ULK1, UMPS, UNC45A, UNC5B, UPF1, UPP1, USP14, USP22, USP28, UTRN, VANGL1, VASH1, VASP, VAV2, VAV3, VCAM1, VCAN, VCP, VDR, VEGFA, VEGFB, VEGFC, VEGFD, VEZT, VIM, VLDLR, VMP1, VSNL1, VTCN1, VWCE, WASF1, WASF2, WASF3, WASL, WFDC2, WIF1, WLS, WNT1, WNT11, WNT2B, WNT3A, WNT5A, WNT7B, WRAP53, WSB1, WT1, WWOX, WWP1, WWTR1, XAGE1B, XCR1, XIAP, XRCC1, XRCC2, XRCC5, YAP1, YBX1, YES1, YWHAE, YWHAG, YWHAZ, YY1, ZBTB16, ZBTB20, ZBTB33, ZBTB7A, ZDHHC2, ZEB1, ZEB2, ZFHX3, ZFP36, ZFX, ZHX2, ZNF148, ZNF217, ZNF350, ZNF382, ZNF592, ZNF703

Column: mmc6.csv--gene_a
Genes (263): ADM, AGRN, ALB, ANXA1, APLP2, APOA1, APOE, APP, AREG, AVP, BDNF, BMP2, BMP4, BMP5, BMP7, BST2, BTC, C1QL1, C3, C5, CADM1, CADM3, CALCB, CCL3, CCL4, CCL5, CD200, CD34, CD44, CD47, CD48, CD52, CD55, CD58, CD93, CD99, CDH1, CDH2, CDH3, CDH6, CDH7, CEACAM1, CEACAM5, CEACAM6, CEACAM8, CHL1, CLSTN1, CLSTN2, CLSTN3, CLU, CNTN1, COL11A1, COL12A1, COL16A1, COL17A1, COL18A1, COL1A1, COL1A2, COL21A1, COL27A1, COL2A1, COL3A1, COL4A1, COL4A2, COL4A3, COL4A4, COL4A5, COL5A1, COL5A2, COL6A1, COL6A2, COL6A3, COL7A1, COL8A1, COL8A2, COL9A2, COL9A3, CRTAM, CSPG4, CTSG, CXCL11, CXCL12, CXCL14, CXCL2, DAG1, DKK1, DKK2, DLK1, DLL1, DLL3, DLL4, DSC1, DSC2, DSG1, DSG2, EDN1, EDN2, EDN3, EFNA1, EFNA3, EFNA4, EFNA5, EFNB1, EFNB2, EFNB3, EGF, ENTPD1, EPGN, EREG, FGF1, FGF2, FGF22, FGF23, FGF5, FGFR4, FLRT1, FLRT2, FLRT3, FLT3LG, FN1, FTH1, FTL, GAS6, GAST, GDF10, GDF11, GDF6, GJA1, GJA3, GJC1, HBEGF, HFE, HGF, HLA-E, HLA-F, ICAM1, ICAM2, ICAM3, IGF1, IGF2, IGFBP3, IL1B, IL1RAP, IL1RN, INHBE, INS, JAG1, JAG2, JAM2, JAM3, KLRB1, LAMA3, LAMC1, LCK, LCN2, LEP, LGALS3, LGALS9, LPAR1, LRFN4, LRFN5, LRPAP1, LRRC4B, LRRC4C, LRRTM1, LRRTM2, LRRTM3, LRRTM4, LTB, MDK, MPZL1, NCAM1, NECTIN1, NECTIN2, NELL2, NLGN1, NLGN2, NLGN3, NLGN4X, NLGN4Y, NRG1, NRG2, NRG3, NRXN1, NRXN3, NTF3, NTF4, NTN1, NTN4, NTS, PDGFA, PDGFB, PDGFC, PECAM1, PENK, PF4, PGF, PLAU, PLAUR, PPIA, PRNP, PSAP, PTHLH, PTN, PTPRC, PTPRD, PTPRS, RARRES2, RELN, RNASET2, RSPO3, SDC2, SELE, SELPLG, SEMA3C, SEMA3E, SEMA4C, SEMA4D, SEMA4G, SEMA5A, SEMA6A, SFTPD, SLIT1, SLITRK1, SLITRK2, SLITRK4, SLITRK5, SLITRK6, SOSTDC1, SPP1, TENM1, TENM2, TENM3, TENM4, TF, TGFA, TGFB1, TGFB2, TGM2, THBS1, THBS2, THY1, TNC, TNF, TNFSF10, TNFSF12, TNFSF13B, TNFSF14, TNFSF4, VEGFA, VEGFB, VTN, WNT10A, WNT11, WNT16, WNT2B, WNT3A, WNT4, WNT5A, WNT5B, WNT6, WNT7B, WNT9A

Column: mmc6.csv--gene_b
Genes (219): ABCA1, ACKR1, ACKR3, ACVR2A, ACVR2B, ADGRA2, ADGRB3, ADGRE2, ADGRE5, ADGRG1, ADGRG6, ADGRL1, ADGRL2, ADGRL3, ADORA2B, ADRA1A, AGRN, ALK, AR, AVPR1A, AXL, BMPR1A, BSG, C3AR1, C5AR2, CADM1, CCR1, CCR5, CCRL2, CD2, CD200R1, CD209, CD22, CD244, CD36, CD38, CD46, CD74, CDH2, CDH3, CDH6, CDH7, CEACAM1, CEACAM6, CEACAM8, CELSR3, CHL1, CLEC2D, CLEC4M, CMKLR1, CXCR2, CXCR3, CXCR4, CYSLTR1, DAG1, DPP4, DSC2, DSC3, DSCAM, DSG2, EDNRA, EGFR, EPHA1, EPHA2, EPHA3, EPHA4, EPHA5, EPHA7, EPHA8, EPHB2, EPHB3, EPHB4, EPHB6, ERBB2, ERBB3, ERBB4, ESR2, F2RL3, FGFR1, FGFR2, FGFR4, FLT1, FLT3, FPR1, FPR2, FPR3, FRZB, GABBR1, GJA1, GJC1, GLG1, GPR143, GPR37, GPR37L1, GPR75, GRIA1, GRIA2, GRIA3, GRIA4, GRIK1, GRIK2, GRIK3, GRM1, GRM3, GRM4, GRM5, GRM6, GRM7, GRM8, IFNGR1, IGF1R, IGF2R, IL1RAP, IL1RAPL1, IL6ST, INSR, ITGAL, JAM3, KDR, KLRC1, KLRC2, KLRG1, KLRK1, LEPR, LGR4, LILRA4, LILRB1, LILRB2, LRP5, LRP6, LRP8, LTB4R, LTB4R2, LTBR, MCAM, MERTK, MET, MPZL1, MRC1, NECTIN3, NECTIN4, NOTCH1, NOTCH2, NOTCH3, NOTCH4, NR1H2, NR1H3, NRCAM, NRP1, NRP2, NRXN1, NRXN2, NRXN3, NTRK2, NTRK3, OPRD1, OXTR, P4HB, PDGFRA, PIGR, PILRA, PLAUR, PLXNA4, PLXNB2, PLXNB3, PLXND1, PPARA, PPARD, PPARG, PTGER2, PTGER3, PTGER4, PTGFR, PTH2R, PTPRC, PTPRD, PTPRF, PTPRS, PTPRZ1, RAMP3, ROBO1, ROBO3, ROR2, RORA, RORB, RORC, SCARA5, SELE, SELL, SFRP1, SFRP2, SIGLEC10, SIRPA, SLC22A17, SORL1, SORT1, SPN, TBXA2R, TFR2, TFRC, TGFBR3, TLR8, TMEM219, TNFRSF10A, TNFRSF10B, TNFRSF10C, TNFRSF10D, TNFRSF11B, TNFRSF12A, TNFRSF14, TNFRSF17, TNFRSF1A, TNFRSF21, TNFRSF4, TYRO3, TYROBP, VASN, VSIR, WIF1

Column: mmc7.csv--gene_a
Genes (301): ADIPOQ, AGRN, ALCAM, ANXA1, APLP2, APOA1, APOE, APP, AREG, AVP, BAG6, BDNF, BMP2, BMP4, BMP5, BMP7, BMP8A, BTC, BTLA, C1QL1, C1QL2, C3, C5, CADM1, CADM3, CALCB, CCL22, CCL28, CCL5, CD1D, CD276, CD34, CD44, CD47, CD52, CD55, CD58, CD93, CD96, CD99, CDH1, CDH2, CDH3, CDH6, CDH7, CEACAM1, CEACAM5, CEACAM6, CHL1, CLEC2B, CLSTN1, CLSTN2, CLSTN3, CLU, CNTN1, COL11A1, COL11A2, COL12A1, COL14A1, COL15A1, COL16A1, COL17A1, COL18A1, COL19A1, COL1A1, COL1A2, COL20A1, COL21A1, COL22A1, COL27A1, COL28A1, COL2A1, COL3A1, COL4A1, COL4A2, COL4A3, COL4A4, COL4A5, COL4A6, COL5A1, COL5A2, COL6A1, COL6A2, COL6A3, COL7A1, COL8A1, COL8A2, COL9A1, COL9A2, COL9A3, CSPG4, CXCL10, CXCL11, CXCL12, CXCL14, CXCL2, CXCL9, DAG1, DKK1, DKK2, DLK1, DLL1, DLL3, DLL4, DSC1, DSC2, DSG2, EDN1, EFNA1, EFNA2, EFNA3, EFNA4, EFNA5, EFNB1, EFNB2, EFNB3, ENTPD1, EREG, ESAM, F11R, FBN1, FGF1, FGF2, FGF20, FGF22, FGF23, FGF3, FGF5, FGF7, FGF8, FGF9, FGFR4, FLRT2, FLRT3, FLT3LG, FN1, FTL, GAS6, GAST, GDF10, GDF11, GDF6, GJA1, GJA3, GJC1, HBEGF, HEBP1, HFE, HGF, HLA-E, HLA-F, HLA-G, ICAM1, ICAM2, ICAM3, IGF1, IGF2, IGFBP3, IL11, IL1A, IL1B, IL1RAP, IL1RN, IL6, INHBE, INS, JAG1, JAG2, JAM2, JAM3, KITLG, KLRB1, L1CAM, LAIR1, LAMA3, LAMC1, LCN2, LGALS3, LGALS9, LIF, LPAR1, LPAR2, LRFN4, LRFN5, LRPAP1, LRRC4B, LRRC4C, LRRTM1, LRRTM2, LRRTM3, LRRTM4, LTB, MDK, MMP2, MPZL1, MSTN, NCAM1, NECTIN1, NECTIN2, NECTIN3, NELL2, NGF, NLGN1, NLGN2, NLGN3, NLGN4X, NLGN4Y, NPY, NRG1, NRG2, NRG3, NRXN1, NRXN2, NRXN3, NTF3, NTF4, NTN1, NTN4, NTS, PDGFA, PDGFB, PDGFC, PDGFD, PECAM1, PENK, PGF, PLA2G2A, PLAU, PLAUR, PODXL2, POMC, PPIA, PRNP, PROC, PSAP, PTHLH, PTN, PTPRC, PTPRD, PTPRS, RARRES2, RELN, RNASET2, RSPO3, SDC1, SDC2, SELE, SELPLG, SEMA3A, SEMA3C, SEMA3E, SEMA3F, SEMA4A, SEMA4C, SEMA4D, SEMA4G, SEMA5A, SEMA6A, SEMA7A, SLIT1, SLIT2, SLITRK6, SOSTDC1, SPN, SPP1, TAX1BP3, TENM1, TENM2, TENM3, TENM4, TF, TGFA, TGFB1, TGFB2, TGFB3, TGM2, THBS1, THBS2, THY1, TNC, TNF, TNFSF10, TNFSF12, TNFSF13B, TNFSF14, TNFSF15, TULP1, VEGFA, VEGFB, VWF, WNT10A, WNT11, WNT2B, WNT3A, WNT4, WNT5A, WNT5B, WNT6, WNT7A, WNT7B, WNT9A

Column: mmc7.csv--gene_b
Genes (249): ABCA1, ACKR3, ACVR2A, ACVR2B, ADGRA2, ADGRB1, ADGRB2, ADGRB3, ADGRE2, ADGRE5, ADGRG1, ADGRG6, ADGRL1, ADGRL2, ADGRL3, ADORA1, ADORA2B, ADORA3, AGRN, ALK, AR, AVPR1A, AXL, BMPR1A, BSG, C3AR1, C5AR1, C5AR2, CADM1, CCR10, CCRL2, CD2, CD209, CD22, CD36, CD38, CD46, CD6, CD72, CD74, CDH2, CDH3, CDH6, CDH7, CEACAM1, CEACAM6, CEACAM8, CELSR3, CHL1, CLEC2D, CLEC4M, CNR1, CNR2, CXCR2, CXCR3, CXCR4, CYSLTR1, CYSLTR2, DAG1, DPP4, DSC3, DSCAM, DSG2, EDNRA, EGFR, EPB41L1, EPHA1, EPHA2, EPHA3, EPHA4, EPHA5, EPHA7, EPHB1, EPHB2, EPHB3, EPHB4, EPHB6, ERBB2, ERBB3, ERBB4, ESAM, FGFR1, FGFR2, FGFR3, FGFR4, FLT1, FLT3, FPR1, FPR2, FPR3, FRZB, GABBR1, GABBR2, GJA1, GJC1, GLG1, GPR143, GPR17, GPR37, GPR37L1, GPR75, GRIA1, GRIA2, GRIA3, GRIA4, GRIK1, GRIK2, GRIK3, GRM1, GRM2, GRM3, GRM4, GRM5, GRM6, GRM7, GRM8, HAVCR2, HTR1D, HTR1F, HTR2A, HTR2C, HTR4, HTR5A, IFNGR1, IGF1R, IGF2R, IL1RAP, IL1RAPL1, INSR, ITGAL, JAM3, KIT, KLRC1, KLRC2, KLRF1, L1CAM, LGR4, LGR5, LILRB1, LILRB2, LILRB4, LRP5, LRP6, LRP8, LTB4R, LTB4R2, LTBR, MC2R, MCAM, MERTK, MET, MPZL1, MRC1, NCR3, NECTIN1, NECTIN3, NECTIN4, NGFR, NOTCH1, NOTCH2, NOTCH3, NOTCH4, NPY1R, NPY5R, NR1H2, NR1H3, NRCAM, NRP1, NRP2, NRXN1, NRXN2, NRXN3, NTRK2, NTRK3, OPRD1, OPRK1, OXTR, P4HB, PDGFRA, PDGFRB, PIGR, PILRA, PLAUR, PLXNA4, PLXNB1, PLXNB2, PLXNB3, PLXND1, PPARA, PPARD, PPARG, PROCR, PTGER2, PTGER3, PTGER4, PTGFR, PTH1R, PTH2R, PTPRC, PTPRD, PTPRF, PTPRS, PTPRZ1, PVR, ROBO1, ROBO2, ROBO3, ROR1, ROR2, RORA, RORC, SCARA5, SELE, SELL, SFRP1, SFRP2, SFRP4, SFRP5, SIGLEC1, SIGLEC10, SIRPA, SLC22A17, SORL1, SORT1, SPN, TBXA2R, TFR2, TFRC, TGFBR3, TLR8, TMEM219, TNFRSF10A, TNFRSF10B, TNFRSF10D, TNFRSF11B, TNFRSF12A, TNFRSF14, TNFRSF17, TNFRSF1A, TNFRSF1B, TNFRSF21, TNFRSF25, TREML2, TYRO3, TYROBP, UNC5B, VASN, VSIR, WIF1
